Gene lists read by software from the paper's tables and supplementary files (Rummagene). Names were converted to human gene symbols, whatever the organism studied; row order is not kept.

Genes (14): CAD, HDAC1, HDAC2, HDAC3, HDAC4, HDAC5, HDAC6, HDAC7, HDAC8, HDAC9, LARP1, MYH1, SMC3, SMG5
Column: v1.xml--Protein

Paper: PMC6903415
